Paper: PMC11649813
Source: Rummagene, which extracts columns of genes from supplementary tables. Genes are given as human symbols even where the study used another organism, and not in the table's order.

Column: 44318_2024_305_MOESM1_ESM.pdf-4-Unnamed_0
Genes (14): GOLGA2, GOLGA5, GOLGA3, B4GAT1, COPB1, GALNT2, EXTL3, GOLPH3, CANT1, CLN5, GORASP2, B4GALT1, GALNT7, COG3

Column: 44318_2024_305_MOESM1_ESM.pdf-5-GRASP65
Genes (12): TM9SF2, MGAT5, LAMP1, GOSR1, TGOLN2, SPPL3, TM9SF4, GOSR2, MAN1B1, LAMP2, POMK, HEXB
